Paper: PMC9606831
Source: Rummagene, which extracts columns of genes from supplementary tables. Genes are given as human symbols even where the study used another organism, and not in the table's order.

Column: mmc1.csv--ABC_Transporter
Caption: Supplemantal Tables
Genes (45): ABCA1, ABCA10, ABCA12, ABCA13, ABCA2, ABCA3, ABCA4, ABCA5, ABCA6, ABCA7, ABCA8, ABCA9, ABCB1, ABCB10, ABCB11, ABCB4, ABCB5, ABCB6, ABCB7, ABCB8, ABCB9, ABCC1, ABCC10, ABCC11, ABCC12, ABCC2, ABCC3, ABCC4, ABCC5, ABCC6, ABCC8, ABCC9, ABCD1, ABCD2, ABCD3, ABCD4, ABCE1, ABCF1, ABCF2, ABCF3, ABCG1, ABCG2, ABCG4, ABCG5, ABCG8

Column: mmc1.csv--Amino_Acid_Metabolism
Caption: Supplemantal Tables
Genes (37): AADAT, ACY1, ACY3, ADI1, AGPS, AGXT, AGXT2, ASNS, ASNSD1, ASPA, ASPG, ASRGL1, CCDC102B, CRYM, DAO, DDO, ETNPPL, GCAT, GCDH, GPT, GPT2, HACL2, KYAT1, KYAT3, LGSN, PCBD1, PCBD2, PHYKPL, SCCPDH, SCLY, SDS, SDSL, SEPHS1, SEPHS2, THNSL1, THNSL2, TMLHE

Column: mmc1.csv--Aminosugar
Caption: Supplemantal Tables
Genes (22): CHI3L1, CHI3L2, CHIA, CHID1, CHIT1, CMAS, GFPT1, GFPT2, GNE, GNPDA1, GNPDA2, GNPNAT1, GNPTAB, GNPTG, NAGK, NANP, NANS, NPL, PGM3, RENBP, UAP1, UAP1L1

Column: mmc1.csv--Cholesterol
Caption: Supplemantal Tables
Genes (16): CYP51A1, DHCR24, DHCR7, EBP, EBPL, FDFT1, FDPS, HSD17B7, LBR, LCAT, LSS, MSMO1, NSDHL, SC5D, SQLE, TM7SF2

Column: mmc1.csv--Cofactor
Caption: Supplemantal Tables
Genes (25): AHCY, AHCYL1, AHCYL2, BBOX1, BTD, CEL, CRAT, CUBN, CYP24A1, CYP27B1, FLAD1, FOLH1, GPHN, HLCS, MOCOS, MOCS1, MOCS2, MOCS3, NAGS, RFK, THTPA, TKFC, TPK1, VKORC1, VKORC1L1

Column: mmc1.csv--Complex_I
Caption: Supplemantal Tables
Genes (48): COXFA4, COXFA4L2, MT-ND1, MT-ND2, MT-ND3, MT-ND4, MT-ND4L, MT-ND5, MT-ND6, NDUFA1, NDUFA10, NDUFA11, NDUFA12, NDUFA13, NDUFA2, NDUFA3, NDUFA5, NDUFA6, NDUFA7, NDUFA8, NDUFA9, NDUFAB1, NDUFAF1, NDUFAF2, NDUFB1, NDUFB10, NDUFB11, NDUFB2, NDUFB3, NDUFB4, NDUFB5, NDUFB6, NDUFB7, NDUFB8, NDUFB9, NDUFC1, NDUFC2, NDUFS1, NDUFS2, NDUFS3, NDUFS4, NDUFS5, NDUFS6, NDUFS7, NDUFS8, NDUFV1, NDUFV2, NDUFV3

Column: mmc1.csv--Complex_IV
Caption: Supplemantal Tables
Genes (27): COX10, COX11, COX15, COX16, COX17, COX18, COX19, COX4I1, COX4I2, COX5A, COX5B, COX6A1, COX6A2, COX6B1, COX6B2, COX6C, COX7A1, COX7A2, COX7A2L, COX7B, COX7B2, COX7C, COX8A, COX8C, MT-CO1, MT-CO2, MT-CO3

Column: mmc1.csv--Detox
Caption: Supplemantal Tables
Genes (48): AADAC, AADACL2, AADACL3, AADACL4, AKR7L, BCHE, CAT, CES1, CES2, CES3, CES5A, DHDH, DPEP1, DPEP2, DPEP3, EPHX1, EPHX2, FMO1, FMO2, FMO3, FMO4, FMO5, NCEH1, SOD1, SOD2, SOD3, TPMT, UGT1A1, UGT1A10, UGT1A3, UGT1A4, UGT1A5, UGT1A6, UGT1A7, UGT1A8, UGT1A9, UGT2A1, UGT2A2, UGT2A3, UGT2B10, UGT2B11, UGT2B15, UGT2B17, UGT2B28, UGT2B4, UGT2B7, UGT3A1, UGT3A2

Column: mmc1.csv--Fatty_Acid
Caption: Supplemantal Tables
Genes (137): ACAA1, ACAA2, ACACA, ACACB, ACAD10, ACAD11, ACAD8, ACAD9, ACADL, ACADM, ACADS, ACADSB, ACADVL, ACAT1, ACAT2, ACBD3, ACBD4, ACBD5, ACBD6, ACBD7, ACOX1, ACOX2, ACOX3, ACOXL, ACSBG1, ACSBG2, ACSF2, ACSF3, ACSL1, ACSL3, ACSL4, ACSL5, ACSL6, ACSM1, ACSM2A, ACSM2B, ACSM3, ACSM4, ACSM5, ACSS1, ACSS2, ACSS3, AWAT1, AWAT2, CLYBL, CPT1A, CPT1B, CPT1C, CPT2, CYP4A11, CYP4A22, CYP4B1, CYP4F11, CYP4F12, CYP4F2, CYP4F22, CYP4F3, CYP4F8, CYP4V2, CYP4X1, CYP4Z1, DECR1, DECR2, DGAT1, DGAT2, DGAT2L6, ECH1, ECHDC1, ECHDC2, ECHDC3, ECHS1, ECI1, ECI2, EHHADH, ELOVL1, ELOVL2, ELOVL3, ELOVL4, ELOVL5, ELOVL6, ELOVL7, ETFA, ETFB, ETFDH, FA2H, FAAH, FAAH2, FADS1, FADS2, FADS3, FAR1, FAR2, FASN, HACL1, HADH, HADHA, HADHB, LIPC, LIPF, LIPG, LIPH, LIPI, LIPJ, LIPK, LIPM, LIPN, LPL, MCAT, MECR, MGLL, MLYCD, MTTP, OLAH, OXSM, PECR, PHYH, PHYHD1, PLPPR2, PNLIP, PNLIPRP1, PNLIPRP2, PNLIPRP3, PNPLA1, PNPLA2, PNPLA3, PNPLA4, PNPLA5, PNPLA6, PNPLA7, PNPLA8, SCD, SCD5, SCP2, SDR39U1, SDR42E1, SDR9C7, TECR

Column: mmc1.csv--Glutathione
Caption: Supplemantal Tables
Genes (34): GCLC, GCLM, GPX1, GPX2, GPX3, GPX4, GPX5, GPX6, GPX7, GPX8, GSR, GSS, GSTA1, GSTA2, GSTA3, GSTA4, GSTA5, GSTCD, GSTK1, GSTM1, GSTM2, GSTM3, GSTM4, GSTM5, GSTO1, GSTO2, GSTP1, GSTT1, GSTT2, HAGH, HAGHL, MGST1, MGST2, MGST3

Column: mmc1.csv--Glycan
Caption: Supplemantal Tables
Genes (154): A4GALT, A4GNT, ABO, ALG1, ALG10, ALG10B, ALG11, ALG12, ALG13, ALG14, ALG2, ALG3, ALG5, ALG6, ALG8, ALG9, B3GALNT1, B3GALNT2, B3GALT1, B3GALT2, B3GALT4, B3GALT5, B3GALT6, B3GAT1, B3GAT2, B3GAT3, B3GLCT, B3GNT2, B3GNT3, B3GNT4, B3GNT5, B3GNT6, B3GNT7, B3GNT8, B3GNT9, B4GALNT1, B4GALNT2, B4GALNT3, B4GALNT4, B4GALT1, B4GALT2, B4GALT3, B4GALT4, B4GALT5, B4GALT6, B4GALT7, C1GALT1, COLGALT1, COLGALT2, CTBS, DAD1, DDOST, DHDDS, DOLK, DOLPP1, DPAGT1, FN3K, FN3KRP, FUT1, FUT2, FUT3, FUT4, FUT5, FUT6, FUT7, FUT8, FUT9, GALE, GALNT1, GALNT10, GALNT11, GALNT12, GALNT13, GALNT14, GALNT15, GALNT16, GALNT17, GALNT18, GALNT2, GALNT3, GALNT4, GALNT5, GALNT6, GALNT7, GALNT8, GALNT9, GALNTL5, GALNTL6, GANAB, GANC, GBA1, GBA2, GBA3, GBGT1, GCNT1, GCNT2, GCNT3, GCNT4, GCNT7, GLT1D1, GLT6D1, GLT8D1, GLT8D2, GXYLT1, GXYLT2, HAS1, HAS2, HAS3, LARGE1, LARGE2, LCLAT1, MFNG, MGAT1, MGAT2, MGAT3, MGAT4A, MGAT4B, MGAT4C, MGAT5, MGAT5B, MOGS, NAGA, NAGPA, POFUT1, POFUT2, POFUT3, POFUT4, POMGNT1, POMT1, POMT2, QTGAL, QTMAN, ST3GAL1, ST3GAL2, ST3GAL3, ST3GAL4, ST3GAL5, ST3GAL6, ST6GAL1, ST6GAL2, ST6GALNAC1, ST6GALNAC2, ST6GALNAC3, ST6GALNAC4, ST6GALNAC5, ST6GALNAC6, ST8SIA1, ST8SIA2, ST8SIA3, ST8SIA4, ST8SIA5, ST8SIA6, XYLT1, XYLT2

Column: mmc1.csv--Glycan_Anchor
Caption: Supplemantal Tables
Genes (25): DPM1, DPM2, DPM3, GPLD1, PIGA, PIGB, PIGC, PIGF, PIGG, PIGH, PIGK, PIGL, PIGM, PIGN, PIGO, PIGP, PIGQ, PIGS, PIGT, PIGU, PIGV, PIGW, PIGX, PIGY, PIGZ

Column: mmc1.csv--Glycan_Degradation
Caption: Supplemantal Tables
Genes (47): AGA, EDEM1, EDEM2, EDEM3, FUCA1, FUCA2, GALNS, GLA, GLB1, GLB1L, GLB1L2, GLB1L3, GNS, GUSB, HEXA, HEXB, HEXD, HYAL1, HYAL2, HYAL3, HYAL4, IDS, IDUA, LYG1, LYZ, LYZL1, LYZL2, LYZL4, LYZL6, MAN1A1, MAN1A2, MAN1B1, MAN1C1, MAN2A1, MAN2A2, MAN2B1, MAN2B2, MAN2C1, MANBA, MANBAL, MANEA, MANEAL, NAGLU, NEU1, NEU2, NEU3, NEU4

Column: mmc1.csv--Glycan_Sulfate
Caption: Supplemantal Tables
Genes (28): CHPF, CHPF2, CHST1, CHST10, CHST11, CHST12, CHST13, CHST14, CHST2, CHST3, CHST4, CHST5, CHST6, CHST7, CHST8, CHST9, CHSY1, CHSY3, CSGALNACT1, CSGALNACT2, GAL3ST1, GAL3ST2, GAL3ST3, GAL3ST4, SGSH, SULF1, SULF2, UST

Column: mmc1.csv--Glycolysis
Caption: Supplemantal Tables
Genes (41): ADPGK, ALDOA, ALDOB, ALDOC, BPGM, DLAT, ENO1, ENO2, ENO3, GAPDH, GAPDHS, GCK, GPI, HK1, HK2, HK3, HKDC1, PDHA1, PDHA2, PDHB, PDHX, PFKFB1, PFKFB2, PFKFB3, PFKFB4, PFKL, PFKM, PFKP, PGAM1, PGAM2, PGAM4, PGAM5, PGK1, PGK2, PGM1, PGM2, PGM2L1, PGM5, PKLR, PKM, TPI1

Column: mmc1.csv--Heparin_Sulfate
Caption: Supplemantal Tables
Genes (24): EXT1, EXT2, EXTL1, EXTL2, EXTL3, GLCE, HGSNAT, HPSE, HPSE2, HS2ST1, HS3ST1, HS3ST2, HS3ST3A1, HS3ST3B1, HS3ST4, HS3ST5, HS3ST6, HS6ST1, HS6ST2, HS6ST3, NDST1, NDST2, NDST3, NDST4

Column: mmc1.csv--Hormone
Caption: Supplemantal Tables
Genes (36): AANAT, ACE, ACE2, ALOX12, ALOX12B, ALOX15, ALOX15B, ALOX5, ALOX5AP, ALOXE3, ASMT, ASMTL, CYP20A1, DIO1, DIO2, DIO3, HPGD, IYD, KDM1A, KDM1B, LNPEP, LTA4H, LTC4S, MME, MMEL1, PTGDS, PTGES, PTGES2, PTGES3, PTGIS, PTGR1, PTGR2, PTGS1, PTGS2, TBXAS1, TPO

Column: mmc1.csv--Inositol_Phosphate
Caption: Supplemantal Tables
Genes (58): BPNT2, CDIPT, FIG4, IMPA1, IMPA2, INPP1, INPP4A, INPP4B, INPP5A, INPP5B, INPP5D, INPP5E, INPP5F, INPP5J, INPP5K, INPPL1, IP6K1, IP6K2, IP6K3, IPMK, IPPK, ISYNA1, ITPK1, ITPKA, ITPKB, ITPKC, MINPP1, MIOX, PGAP1, PI4K2A, PI4K2B, PI4KA, PI4KB, PIK3C2A, PIK3C2B, PIK3C2G, PIK3C3, PIK3CA, PIK3CB, PIK3CD, PIK3CG, PIK3R1, PIK3R2, PIK3R3, PIK3R4, PIK3R5, PIK3R6, PIKFYVE, PIP4K2A, PIP4K2B, PIP4K2C, PIP5K1A, PIP5K1B, PIP5K1C, PIP5KL1, PTEN, SYNJ1, SYNJ2

Column: mmc1.csv--Ion_Transport
Caption: Supplemantal Tables
Genes (401): ATP11A, ATP11B, ATP11C, ATP12A, ATP1A1, ATP1A2, ATP1A3, ATP1A4, ATP1B1, ATP1B2, ATP1B3, ATP1B4, ATP2A1, ATP2A2, ATP2A3, ATP2B1, ATP2B2, ATP2B3, ATP2B4, ATP2C1, ATP2C2, ATP4A, ATP4B, ATP7A, ATP7B, BEST1, BEST2, BEST3, BEST4, BSND, CACNA1A, CACNA1B, CACNA1C, CACNA1D, CACNA1E, CACNA1F, CACNA1G, CACNA1H, CACNA1I, CACNA1S, CACNA2D1, CACNA2D2, CACNA2D3, CACNA2D4, CACNB1, CACNB2, CACNB3, CACNB4, CACNG1, CACNG2, CACNG3, CACNG4, CACNG5, CACNG6, CACNG7, CACNG8, CATSPER1, CATSPER2, CATSPER3, CATSPERB, CFTR, CHRNA1, CHRNA10, CHRNA2, CHRNA3, CHRNA4, CHRNA5, CHRNA6, CHRNA7, CHRNA9, CHRNB1, CHRNB2, CHRNB3, CHRNB4, CHRND, CHRNE, CHRNG, CLCA1, CLCA2, CLCA4, CLCC1, CLCN1, CLCN2, CLCN3, CLCN4, CLCN5, CLCN6, CLCN7, CLCNKA, CLCNKB, CLIC1, CLIC2, CLIC3, CLIC4, CLIC5, CLIC6, CNGA1, CNGA2, CNGA3, CNGA4, CNGB1, CNGB3, GABRA1, GABRA2, GABRA3, GABRA4, GABRA5, GABRA6, GABRB1, GABRB2, GABRB3, GABRD, GABRE, GABRG1, GABRG2, GABRG3, GABRP, GABRQ, GABRR1, GABRR2, GABRR3, GLRA1, GLRA2, GLRA3, GLRB, GRIA1, GRIA2, GRIA3, GRIA4, GRID1, GRID2, GRIK1, GRIK2, GRIK3, GRIK4, GRIK5, GRIN1, GRIN2A, GRIN2B, GRIN2C, GRIN2D, GRIN3A, GRIN3B, HCN1, HCN2, HCN3, HCN4, HEPH, HTR3A, HTR3B, HTR3C, HTR3D, HTR3E, ITPR1, ITPR2, ITPR3, KCNA1, KCNA10, KCNA2, KCNA3, KCNA4, KCNA5, KCNA6, KCNA7, KCNAB1, KCNAB2, KCNAB3, KCNB1, KCNB2, KCNC1, KCNC2, KCNC3, KCNC4, KCND1, KCND2, KCND3, KCNE1, KCNE2, KCNE3, KCNE4, KCNE5, KCNF1, KCNG1, KCNG2, KCNG3, KCNG4, KCNH1, KCNH2, KCNH3, KCNH4, KCNH5, KCNH6, KCNH7, KCNH8, KCNJ1, KCNJ10, KCNJ11, KCNJ12, KCNJ13, KCNJ14, KCNJ15, KCNJ16, KCNJ2, KCNJ3, KCNJ4, KCNJ5, KCNJ6, KCNJ8, KCNJ9, KCNK1, KCNK10, KCNK12, KCNK13, KCNK15, KCNK16, KCNK17, KCNK18, KCNK2, KCNK3, KCNK4, KCNK5, KCNK6, KCNK7, KCNK9, KCNMA1, KCNMB1, KCNMB2, KCNMB3, KCNMB4, KCNN1, KCNN2, KCNN3, KCNN4, KCNQ1, KCNQ2, KCNQ3, KCNQ4, KCNQ5, KCNS1, KCNS2, KCNS3, KCNT1, KCNT2, KCNU1, KCNV1, KCNV2, KCTD1, KCTD10, KCTD11, KCTD12, KCTD13, KCTD14, KCTD15, KCTD16, KCTD17, KCTD18, KCTD19, KCTD2, KCTD20, KCTD21, KCTD3, KCTD4, KCTD5, KCTD6, KCTD7, KCTD8, KCTD9, MAGT1, MCOLN1, MCOLN2, MCOLN3, MMAA, NALCN, NIPA1, OCA2, ORAI1, ORAI2, ORAI3, P2RX1, P2RX2, P2RX3, P2RX4, P2RX5, P2RX6, P2RX7, PKD1, PKD2, PKD2L1, RYR1, RYR2, RYR3, SCN10A, SCN11A, SCN1A, SCN1B, SCN2A, SCN2B, SCN3A, SCN3B, SCN4A, SCN4B, SCN5A, SCN7A, SCN8A, SCN9A, SCNN1A, SCNN1B, SCNN1D, SCNN1G, SLC11A1, SLC11A2, SLC12A1, SLC12A2, SLC12A3, SLC12A4, SLC12A5, SLC12A6, SLC12A7, SLC12A8, SLC12A9, SLC13A1, SLC13A2, SLC13A3, SLC13A4, SLC13A5, SLC17A9, SLC18B1, SLC22A24, SLC24A1, SLC24A2, SLC24A3, SLC24A4, SLC24A5, SLC25A25, SLC25A47, SLC30A1, SLC30A10, SLC30A2, SLC30A3, SLC30A4, SLC30A5, SLC30A6, SLC30A7, SLC30A8, SLC30A9, SLC31A1, SLC31A2, SLC39A1, SLC39A10, SLC39A11, SLC39A12, SLC39A13, SLC39A14, SLC39A2, SLC39A3, SLC39A4, SLC39A5, SLC39A6, SLC39A7, SLC39A8, SLC39A9, SLC3A1, SLC3A2, SLC40A1, SLC41A1, SLC41A2, SLC41A3, SLC8B1, SLCO1B3-SLCO1B7, SLN, TCN1, TCN2, TF, TRPA1, TRPC1, TRPC3, TRPC4, TRPC5, TRPC6, TRPC7, TRPM1, TRPM2, TRPM3, TRPM4, TRPM5, TRPM6, TRPM7, TRPM8, TRPV1, TRPV2, TRPV3, TRPV4, TRPV5, TRPV6, TTYH1, TTYH2, TTYH3, VDAC1, VDAC2, VDAC3, ZACN

Column: mmc1.csv--Krebs
Caption: Supplemantal Tables
Genes (25): ACLY, ACO1, ACO2, CS, D2HGDH, FH, HCCS, IDH1, IDH2, IDH3A, IDH3B, IDH3G, L2HGDH, MDH1, MDH1B, MDH2, ME1, ME2, ME3, OGDH, OGDHL, PC, SUCLA2, SUCLG1, SUCLG2

Column: mmc1.csv--Membrane_Lipid
Caption: Supplemantal Tables
Genes (121): AGPAT1, AGPAT2, AGPAT3, AGPAT4, AGPAT5, CDS1, CDS2, CEPT1, CHKA, CHPT1, CLC, CRLS1, CROT, DAGLA, DAGLB, DGKA, DGKB, DGKD, DGKE, DGKG, DGKH, DGKI, DGKK, DGKQ, DGKZ, ETNK1, ETNK2, GDE1, GK, GK2, GK5, GNPAT, GPAM, GPAT4, GPD1, GPD1L, GPD2, LPCAT1, LPCAT2, LPCAT3, LPCAT4, LPGAT1, LPIN1, LPIN2, LPIN3, LYPLA1, LYPLA2, LYPLAL1, MBOAT1, MBOAT2, MBOAT4, MBOAT7, MOGAT1, MOGAT2, MOGAT3, NAPEPLD, PCYT1A, PCYT1B, PCYT2, PEMT, PGS1, PHOSPHO1, PISD, PLA1A, PLA2G10, PLA2G12A, PLA2G12B, PLA2G15, PLA2G1B, PLA2G2A, PLA2G2C, PLA2G2D, PLA2G2E, PLA2G2F, PLA2G3, PLA2G4A, PLA2G4B, PLA2G4C, PLA2G4D, PLA2G4E, PLA2G4F, PLA2G5, PLA2G6, PLA2G7, PLAAT3, PLB1, PLCB1, PLCB2, PLCB3, PLCB4, PLCD1, PLCD3, PLCD4, PLCE1, PLCG1, PLCG2, PLCH1, PLCH2, PLCL1, PLCL2, PLCXD1, PLCXD2, PLCXD3, PLCZ1, PLD1, PLD2, PLD3, PLD4, PLD5, PLD6, PLPP1, PLPP2, PLPP3, PLPP4, PLPP5, PLPP6, PLPP7, PLPPR5, PRG2, PTDSS1, PTDSS2

Column: mmc1.csv--Multipurpose
Caption: Supplemantal Tables
Genes (114): ABHD1, ABHD10, ABHD11, ABHD12, ABHD12B, ABHD13, ABHD14A, ABHD14B, ABHD2, ABHD3, ABHD4, ABHD5, ABHD6, ABHD8, ACYP1, ACYP2, ADH1A, ADH1B, ADH1C, ADH4, ADH5, ADH6, ADH7, ADHFE1, AKR1A1, AKR1B1, AKR1B10, AKR1C1, AKR1C2, AKR1C3, AKR1E2, AKR7A2, AKR7A3, ALDH16A1, ALDH1A1, ALDH1A2, ALDH1A3, ALDH1B1, ALDH1L1, ALDH1L2, ALDH2, ALDH3A1, ALDH3A2, ALDH3B1, ALDH3B2, ALDH6A1, ALDH7A1, ALDH8A1, ALDH9A1, AOC2, AOC3, ARSA, ARSB, ARSD, ARSF, ARSG, ARSH, ARSI, ARSJ, ARSK, ARSL, ASPNAT, AUH, CA1, CA10, CA11, CA12, CA13, CA14, CA2, CA3, CA4, CA5A, CA5B, CA6, CA7, CA8, CA9, CBR1, CBR3, CBR4, DLD, EPHX3, EPHX4, GGH, GGT1, GGT5, GGT6, GGT7, GGTLC1, GGTLC2, GOT1, GOT1L1, GOT2, GSTZ1, HMGCL, HMGCLL1, LOC102724197, MAOA, MAOB, NAA30, NAA35, NAA40, NAA50, NAA60, NAT1, NAT10, NAT14, NAT2, NAT8, NAT9, PLPPR4, POR, PTGR3

Column: mmc1.csv--NAD
Caption: Supplemantal Tables
Genes (18): BST1, DUOX1, DUOX2, NADK, NADSYN1, NAPRT, NMNAT1, NMNAT2, NMNAT3, NNMT, NNT, NOX1, NOX3, NOX4, NOX5, NQO1, NQO2, QPRT

Column: mmc1.csv--Neurotransmitter
Caption: Supplemantal Tables
Genes (16): ABAT, ACHE, CHAT, CHDH, COMT, COMTD1, DBH, DDC, NAALAD2, NAALADL1, NAALADL2, PNMT, SRR, TH, TPH1, TPH2

Column: mmc1.csv--Nucleotide
Caption: Supplemantal Tables
Genes (63): BPNT1, CANT1, DCK, ENPP1, ENPP2, ENPP3, ENPP4, ENPP5, ENPP6, ENPP7, ENTPD1, ENTPD2, ENTPD3, ENTPD4, ENTPD5, ENTPD6, ENTPD7, ENTPD8, ITPA, NME1, NME2, NME3, NME4, NME5, NME6, NME7, NT5C, NT5C1A, NT5C1B, NT5C2, NT5C3A, NT5C3B, NT5DC1, NT5DC2, NT5DC3, NT5DC4, NT5E, NT5M, NUDT1, NUDT10, NUDT11, NUDT12, NUDT13, NUDT14, NUDT15, NUDT16, NUDT16L1, NUDT17, NUDT18, NUDT19, NUDT2, NUDT21, NUDT22, NUDT3, NUDT4, NUDT5, NUDT6, NUDT7, NUDT8, NUDT9, RRM1, RRM2, RRM2B

Column: mmc1.csv--Other
Caption: Supplemantal Tables
Genes (48): A1CF, ACOT13, AOAH, APEH, AS3MT, BPHL, CMBL, CNDP1, CNDP2, DDHD1, DDHD2, ENOPH1, ENOSF1, EPX, ESD, FXN, GDPD1, GDPD2, GDPD3, GDPD4, GDPD5, GLTP, GLYAT, GLYATL1, GLYATL2, GNMT, IAH1, LIAS, LIPT1, MPO, MTARC1, MTARC2, NIT1, NIT2, PAM, PON1, PON2, PON3, PPA1, PPA2, PPIP5K1, PPIP5K2, PTER, SDHAF3, THEM4, THEM5, UEVLD, WWOX

Column: mmc1.csv--Other_Transport
Caption: Supplemantal Tables
Genes (25): CTNS, FLVCR1, FLVCR2, MFSD1, MFSD11, MFSD2A, MFSD8, SLC25A51, SLC25A52, SLC25A53, SLC33A2, SLC38A12, SLC49A3, SLC49A4, SLC51A, SLC60A1, SLC61A1, SLC67A2, SLC75A1, SLC9D1, STRA6, TAP1, TAP2, TPCN1, TPCN2

Column: mmc1.csv--Proton_Transport
Caption: Supplemantal Tables
Genes (48): ATP5F1A, ATP5F1B, ATP5F1C, ATP5F1D, ATP5F1E, ATP5MC1, ATP5MC2, ATP5MC3, ATP5ME, ATP5MF, ATP5MG, ATP5MGL, ATP5PB, ATP5PD, ATP5PF, ATP5PO, ATP6AP1, ATP6AP2, ATP6V0A1, ATP6V0A2, ATP6V0A4, ATP6V0B, ATP6V0C, ATP6V0D1, ATP6V0D2, ATP6V0E1, ATP6V0E2, ATP6V1A, ATP6V1B1, ATP6V1B2, ATP6V1C1, ATP6V1C2, ATP6V1D, ATP6V1E1, ATP6V1E2, ATP6V1F, ATP6V1G1, ATP6V1G2, ATP6V1G3, ATP6V1H, DMAC2, DMAC2L, HVCN1, MT-ATP6, TCIRG1, UCP1, UCP2, UCP3

Column: mmc1.csv--Purine
Caption: Supplemantal Tables
Genes (39): ADA, ADA2, ADAD1, ADAD2, ADK, ADSL, ADSS1, ADSS2, AK1, AK2, AK3, AK5, AK7, AMPD1, AMPD2, AMPD3, APRT, ATIC, DGUOK, FHIT, GART, GDA, GMPR, GMPR2, GMPS, GUK1, HPRT1, IMPDH1, IMPDH2, MAPDA, PAICS, PFAS, PPAT, PRPS1, PRPS1L1, PRPS2, PRPSAP1, PRPSAP2, XDH

Column: mmc1.csv--Pyrimidine
Caption: Supplemantal Tables
Genes (28): CAD, CDA, CDADC1, CMPK1, CTPS1, CTPS2, DCTD, DHODH, DPYD, DPYS, DPYSL2, DPYSL3, DPYSL4, DPYSL5, DTYMK, DUT, TK1, TK2, TYMP, TYMS, UCK1, UCK2, UCKL1, UMPS, UPB1, UPP1, UPP2, UPRT

Column: mmc1.csv--Redox
Caption: Supplemantal Tables
Genes (66): CP, CRYZ, CRYZL1, CYB561, CYB561A3, CYB5A, CYB5B, CYB5D1, CYB5D2, CYB5R1, CYB5R2, CYB5R3, CYB5R4, CYB5R5, CYBA, CYBB, CYBRD1, DHRS1, DHRS11, DHRS12, DHRS13, DHRS2, DHRS3, DHRS4, DHRS4L2, DHRS7, DHRS7B, DHRS7C, DHRS9, DHRSX, DHTKD1, ENOX1, ENOX2, FDX1, FDX2, FDXR, FOXRED1, FOXRED2, FRRS1, GLRX, GLRX2, GLRX3, GLRX5, GRXCR1, GRXCR2, ISCA1, ISCA2, LPO, MICAL1, MICAL2, MICAL3, NDOR1, NMRAL1, OGFOD1, OGFOD2, OXA1L, PRDX1, PRDX2, PRDX3, PRDX4, PRDX5, PRDX6, PYROXD1, TXNRD1, TXNRD2, TXNRD3

Column: mmc1.csv--Signalling
Caption: Supplemantal Tables
Genes (49): ADCY1, ADCY10, ADCY2, ADCY3, ADCY4, ADCY5, ADCY6, ADCY7, ADCY8, ADCY9, CNP, GUCY1A1, GUCY1A2, GUCY1B1, GUCY2C, GUCY2D, GUCY2F, NPR1, NPR2, NPR3, OAS1, OAS2, OAS3, OASL, PDE10A, PDE11A, PDE12, PDE1A, PDE1B, PDE1C, PDE2A, PDE3A, PDE3B, PDE4A, PDE4B, PDE4C, PDE4D, PDE5A, PDE6A, PDE6B, PDE6C, PDE6D, PDE6G, PDE6H, PDE7A, PDE7B, PDE8A, PDE8B, PDE9A

Column: mmc1.csv--Small_Molecule_Transport
Caption: Supplemantal Tables
Genes (355): ANKH, AQP1, AQP10, AQP11, AQP12A, AQP12B, AQP2, AQP3, AQP4, AQP5, AQP6, AQP7, AQP8, AQP9, ASIC1, ASIC2, ASIC3, ASIC4, ASIC5, ATP10A, ATP10B, ATP10D, ATP8A1, ATP8A2, ATP8B1, ATP8B2, ATP8B3, ATP8B4, ATP9A, ATP9B, FOLR1, FOLR2, FOLR3, GET3, MIP, MT-ATP8, NPC1, NPC1L1, NPC2, PCTP, RHAG, RHBG, RHCG, SFXN1, SFXN2, SFXN3, SFXN4, SFXN5, SLC10A1, SLC10A2, SLC10A3, SLC10A4, SLC10A5, SLC10A6, SLC10A7, SLC14A1, SLC14A2, SLC15A1, SLC15A2, SLC15A3, SLC15A4, SLC16A1, SLC16A10, SLC16A11, SLC16A12, SLC16A13, SLC16A14, SLC16A2, SLC16A3, SLC16A4, SLC16A5, SLC16A6, SLC16A7, SLC16A8, SLC16A9, SLC17A1, SLC17A2, SLC17A3, SLC17A4, SLC17A5, SLC17A6, SLC17A7, SLC17A8, SLC18A1, SLC18A2, SLC18A3, SLC19A1, SLC19A2, SLC19A3, SLC1A1, SLC1A2, SLC1A3, SLC1A4, SLC1A5, SLC1A6, SLC1A7, SLC20A1, SLC20A2, SLC22A1, SLC22A11, SLC22A12, SLC22A13, SLC22A14, SLC22A15, SLC22A16, SLC22A17, SLC22A2, SLC22A23, SLC22A3, SLC22A4, SLC22A5, SLC22A6, SLC22A7, SLC22A8, SLC22A9, SLC23A1, SLC23A2, SLC23A3, SLC25A1, SLC25A10, SLC25A11, SLC25A12, SLC25A13, SLC25A14, SLC25A15, SLC25A16, SLC25A17, SLC25A18, SLC25A19, SLC25A2, SLC25A20, SLC25A21, SLC25A22, SLC25A23, SLC25A24, SLC25A25, SLC25A26, SLC25A27, SLC25A28, SLC25A29, SLC25A3, SLC25A30, SLC25A31, SLC25A32, SLC25A33, SLC25A34, SLC25A35, SLC25A36, SLC25A37, SLC25A38, SLC25A39, SLC25A4, SLC25A40, SLC25A41, SLC25A42, SLC25A43, SLC25A44, SLC25A45, SLC25A46, SLC25A5, SLC25A6, SLC26A1, SLC26A11, SLC26A2, SLC26A3, SLC26A4, SLC26A5, SLC26A6, SLC26A7, SLC26A8, SLC26A9, SLC27A1, SLC27A2, SLC27A3, SLC27A4, SLC27A5, SLC27A6, SLC28A1, SLC28A2, SLC28A3, SLC29A1, SLC29A2, SLC29A3, SLC29A4, SLC2A1, SLC2A10, SLC2A11, SLC2A12, SLC2A13, SLC2A14, SLC2A2, SLC2A3, SLC2A4, SLC2A5, SLC2A6, SLC2A7, SLC2A8, SLC2A9, SLC32A1, SLC33A1, SLC34A1, SLC34A2, SLC34A3, SLC35A1, SLC35A2, SLC35A3, SLC35A4, SLC35A5, SLC35B1, SLC35B2, SLC35B3, SLC35B4, SLC35C1, SLC35D1, SLC35D2, SLC35D3, SLC35E1, SLC35E2B, SLC35E3, SLC35E4, SLC35F1, SLC35F2, SLC35F3, SLC35F4, SLC35F5, SLC35H1, SLC36A1, SLC36A2, SLC36A3, SLC36A4, SLC37A1, SLC37A2, SLC37A3, SLC37A4, SLC38A1, SLC38A2, SLC38A3, SLC38A4, SLC38A5, SLC38A6, SLC38A7, SLC43A1, SLC43A2, SLC43A3, SLC44A1, SLC44A2, SLC44A3, SLC44A4, SLC44A5, SLC45A1, SLC45A2, SLC45A3, SLC45A4, SLC46A1, SLC46A2, SLC46A3, SLC47A1, SLC47A2, SLC4A1, SLC4A10, SLC4A11, SLC4A1AP, SLC4A2, SLC4A3, SLC4A4, SLC4A5, SLC4A7, SLC4A8, SLC4A9, SLC5A1, SLC5A10, SLC5A11, SLC5A12, SLC5A2, SLC5A3, SLC5A4, SLC5A5, SLC5A6, SLC5A7, SLC5A8, SLC5A9, SLC67A1, SLC6A1, SLC6A11, SLC6A12, SLC6A13, SLC6A14, SLC6A15, SLC6A16, SLC6A17, SLC6A18, SLC6A19, SLC6A2, SLC6A20, SLC6A3, SLC6A4, SLC6A5, SLC6A6, SLC6A7, SLC6A8, SLC6A9, SLC7A1, SLC7A10, SLC7A11, SLC7A13, SLC7A14, SLC7A2, SLC7A3, SLC7A4, SLC7A5, SLC7A6, SLC7A7, SLC7A8, SLC7A9, SLC8A1, SLC8A2, SLC8A3, SLC9A1, SLC9A2, SLC9A3, SLC9A4, SLC9A5, SLC9A6, SLC9A7, SLC9A8, SLC9A9, SLC9C1, SLC9C2, SLCO1A2, SLCO1B1, SLCO1B3, SLCO1C1, SLCO2A1, SLCO2B1, SLCO3A1, SLCO4A1, SLCO4C1, SLCO5A1, SLCO6A1, SPNS1, STAR, STARD10, STARD13, STARD3, STARD3NL, STARD4, STARD5, STARD6, STARD7, STARD8, STARD9, SV2A, SV2B, SV2C, SVOP

Column: mmc1.csv--Sphingolipid
Caption: Supplemantal Tables
Genes (30): CERK, CERKL, CERS2, CERS3, CERS4, CERS5, CERS6, DEGS1, DEGS2, GALC, SGMS1, SGMS2, SGPL1, SGPP1, SGPP2, SMPD1, SMPD2, SMPD3, SMPD4, SMPDL3A, SMPDL3B, SPHK1, SPHK2, SPTLC1, SPTLC2, SPTLC3, UGCG, UGGT1, UGGT2, UGT8

Column: mmc1.csv--Steroid
Caption: Supplemantal Tables
Genes (64): AKR1C4, AKR1D1, CH25H, CYP11A1, CYP11B1, CYP11B2, CYP17A1, CYP19A1, CYP1A1, CYP1A2, CYP1B1, CYP21A2, CYP27C1, CYP2A13, CYP2A6, CYP2A7, CYP2B6, CYP2C18, CYP2C19, CYP2C8, CYP2C9, CYP2D6, CYP2E1, CYP2F1, CYP2J2, CYP2R1, CYP2S1, CYP2U1, CYP2W1, CYP39A1, CYP3A4, CYP3A43, CYP3A5, CYP3A7, CYP46A1, GGPS1, HSD11B1, HSD11B1L, HSD11B2, HSD17B1, HSD17B10, HSD17B11, HSD17B12, HSD17B13, HSD17B14, HSD17B2, HSD17B3, HSD17B4, HSD17B6, HSD17B8, HSD3B1, HSD3B2, HSDL1, HSDL2, KL, KLB, LIPA, LIPE, SOAT1, SOAT2, SRD5A1, SRD5A2, SRD5A3, TECRL

Column: mmc1.csv--Sugar
Caption: Supplemantal Tables
Genes (41): AGK, AGL, AMY1A, AMY1B, AMY1C, AMY2A, AMY2B, CRYL1, FCSK, FPGT, GAA, GALK1, GALK2, GALM, GALT, GFOD1, GFOD2, GFUS, GLYCTK, GMDS, GMPPA, GMPPB, GRHPR, H6PD, HYI, KHK, LALBA, LCT, LCTL, MGAM, MPI, PMM1, PMM2, PYGB, PYGL, PYGM, RBKS, SI, SIAE, SORD, TREH

Column: mmc1.csv--Sulfate
Caption: Supplemantal Tables
Genes (22): CHST15, DSE, DSEL, MPST, PAPSS1, PAPSS2, SRXN1, STS, SULT1A1, SULT1A2, SULT1A3, SULT1A4, SULT1B1, SULT1C2, SULT1C3, SULT1C4, SULT1E1, SULT2A1, SULT2B1, SULT4A1, SULT6B1, TST

Column: mmc1.csv--Vitamin_A
Caption: Supplemantal Tables
Genes (17): BCO1, BCO2, CYP26A1, CYP26B1, CYP26C1, LRAT, RDH10, RDH11, RDH12, RDH13, RDH14, RDH16, RDH5, RDH8, RETSAT, RPE65, SDR16C5
